Paper: PMC4582771
Source: Rummagene, which extracts columns of genes from supplementary tables. Genes are given as human symbols even where the study used another organism, and not in the table's order.

Column: main.nxml--Gene_name
Caption: < 0.05. A selection of the genes with P < 0.01 is shown in **Table 3**  Genes differentially expressed in TRAP-stimulated PBMC compared to unstimulated PBMCXKRYHOM-TES-85MCP-3PROCTCP11PLCL1SGK2TSLPCEACAM3GPR91TGFBR1RNF29MRGX1CD164LIMK2ZFH4ICOSLTGM2FOXP2
Genes (18): CCL7, CD164, CEACAM3, FOXP2, ICOSLG, LIMK2, LUZP4, MRGPRX1, PLCL1, PROC, SGK2, SUCNR1, TCP11, TGFBR1, TGM2, TRIM55, TSLP, ZFHX4
